Paper: PMC9149650
Source: Rummagene, which extracts columns of genes from supplementary tables. Genes are given as human symbols even where the study used another organism, and not in the table's order.

Column: ijmsv19p0893.nxml--Gene_Name
Caption: be significantly different between the AMD and the control (t-test, P < 0.05) (Table **1**)  Significantly changed exosomal proteins in AMDAPOA1OPTCCLUC3PTGDS
Genes (5): C3 APOA1 PTGDS OPTC CLU
